Paper: PMC7685978
Source: Rummagene, which extracts columns of genes from supplementary tables. Genes are given as human symbols even where the study used another organism, and not in the table's order.

Column: 41375_2020_1000_MOESM5_ESM.xlsx-S4_somatic_short-variants-Unnamed_7
Caption: those who did not (P = 0.03, Fisher’s exact test) (Fig. 1b and Table **S4**)  Table S4
Genes (16): ASXL3, MSN, DDX3X, DDX60L, TP53, JAK3, STAT3, NOTCH2, EP300, CHST10, B2M, KMT2D, BCOR, FAT4, MSH3, TET2

Column: 41375_2020_1000_MOESM2_ESM.xlsx-S1_Targeted_gene_list-Table_S1_The_list_of_genes_that_are_targeted_by_our_probe-based_panel
Caption: of genes that were targeted by our custom probe-based panel is summarized in Table **S1**  Table S1
Genes (39): FAT4, COL4A1, BIRC3, ECSIT, PRKD1, DDX60L, DDX55, ASXL3, MSH3, TP53, DHX30, NRAS, CHPF2, EIF4A1, STAT3, MGA, CIITA, CMPK1, NOTCH2, DDX3X, CHST10, TET2, EP300, MSN, ATP10B, RGS7, STAT5B, IKBKB, KMT2D, BCOR, CFAP251, DHX58, MGAM, JAK3, ARID1A, LMCD1, M6PR, B2M, DDX25
